Paper: PMC7179068
Gene lists read by software from the paper's tables and supplementary files (Rummagene). Names were converted to human gene symbols, whatever the organism studied; row order is not kept.

Column: fphar-11-00382.nxml--Gene
Caption: designed and synthesized by TAKARA Systems. The sequences of the primers were listed in **Table 1**  The primer sequence for RT-PCRβ-actinNRF2KEAP1HO-1NQO1GCLCGCLMGFAPAQP4
Genes (7): AQP4 GCLC GCLM GFAP HMOX1 KEAP1 NQO1
